Paper: PMC3095692
Gene lists read by software from the paper's tables and supplementary files (Rummagene). Names were converted to human gene symbols, whatever the organism studied; row order is not kept.

Column: v1.xml-Table_1-Gene
Genes (7): ZIC2, SLC44A2, RAN, SLC16A9, KAT2A, RNASEH1, GAPDH

Column: v1.xml-Table_2-Gene_Symbol
Genes (105): RNASEH1, APLP2, ARL4A, FBXL20, PIGW, ADCK2, DNMT3B, HMGCS1, NUCLEOLIN, AQP11, MIXL1, RGS10, CCNY, TGFBR2, TMCO1, OSBPL3, STRADB, ARHGDIB, ZIC2, HMGB2, NASP, MMP7, ASNS, AQP8, EPM2AIP1, NUDT21, GMEB2, DUSP5, DBNL, LRP11, ZNF32, GASK1B, FAAP100, FAM8A1, SLC44A2, AGTR1, CTHRC1, RING1, HMGCR, CASP3, MOB4, ADM2, UBD, SAP30L, DAZAP2, BHMT, ANTXR2, CBX4, TMEM74B, EEF1A2, MKNK2, RPS23, GNB1, HNMT, MGAT4A, SRSF3, RNF149, VAPA, MDK, MRPL36, RAN, PLA2G12B, IGSF1, SERP1, LYVE1, SURF4, EGR1, SRSF7, RNF213, TRAK1, MTHFD2, KAT2A, HSD17B11, NSUN2, ERRFI1, PMP22, DNAJB6, DMAC1, KRT80, ATF4, UQCR10, PLAAT3, SLC16A9, MBNL2, KRT23, BEGAIN, CLPTM1L, CCL20, OVOL2, LMO4, SCML1, SOBP, PDHA1, SYNCRIP, SMPDL3A, FRAT2, LSS, JSRP1, CACNA2D4, LACTB2, SLC2A3, NT5E, BNIP3L, BCAS4, CYP2J2
